Paper: PMC10266795
Source: Rummagene, which extracts columns of genes from supplementary tables. Genes are given as human symbols even where the study used another organism, and not in the table's order.

Column: jci-133-165933-s219.xlsx-Sheet1-GenSymbol
Caption: Supplemental table 4
Genes (14): ADA, CMA1, DPP4, F13A1, FOLR2, GNB1, GSTK1, LPXN, NCEH1, NCF4, NPL, SOAT1, TBXAS1, TRIT1

Column: jci-133-165933-s216.xlsx-Table_S1_siRNAs_for_screen-Gene_Symbol
Caption: Supplemental table 1
Genes (18): C4A, C7, C9, CFB, CFD, F10, F2, F5, FGB, FGG, MMP1, PLAT, SERPIND1, SERPINE1, SERPINF2, TFPI, TIMP1, TIMP3

Column: jci-133-165933-s215.pdf-3-NCoFnDe
Caption: Supplemental data
Genes (9): C7, C9, CFD, FGB, FGG, MMP1, PLAT, SERPIND1, SERPINE1

Column: jci-133-165933-s218.xlsx-Sen_v_Pro-Gene_symbol; jci-133-165933-s218.xlsx-DPP4i_v_Sen-Gene_symbol
Caption: Supplemental table 3
Genes (1841): A2M, A4GALT, AACS, AAMDC, AARS1, ABHD14B, ABI3BP, ABRACL, ACAA2, ACADVL, ACAN, ACAT2, ACBD3, ACE, ACLY, ACO1, ACO2, ACOT7, ACP1, ACTA2, ACTB, ACTBL2, ACTC1, ACTL6A, ACTN1, ACTN2, ACTN4, ACTR1A, ACTR2, ACTR3, ACY1, ACYP1, ADA, ADAM10, ADAM12, ADAM15, ADAM17, ADAM19, ADAM23, ADAM9, ADAMTS12, ADAMTS13, ADAMTS2, ADAMTS4, ADAMTS7, ADAMTSL1, ADAMTSL2, ADD1, ADD3, ADH5, ADI1, ADK, ADPRS, ADRM1, ADSL, ADSS2, AEBP1, AFM, AFP, AGFG1, AGRN, AHCY, AHNAK, AHNAK2, AHSA1, AHSG, AIDA, AIFM1, AIMP1, AIP, AK1, AK2, AK3, AKAP12, AKAP9, AKR1A1, AKR1B1, AKR1C2, AKR1C3, AKR7A2, AKT1, ALAD, ALB, ALCAM, ALDH16A1, ALDH18A1, ALDH1A3, ALDH1L2, ALDH2, ALDH7A1, ALDH9A1, ALDOA, ALDOB, ALDOC, ALYREF, AMIGO2, AMPD2, AMY1A, ANG, ANGPTL2, ANGPTL4, ANPEP, ANTXR1, ANXA1, ANXA10, ANXA2, ANXA4, ANXA5, ANXA6, ANXA7, AOC3, AP1B1, AP1G1, AP1M1, AP2A1, AP2A2, AP2B1, AP2M1, AP2S1, AP3B1, AP3D1, AP3M1, AP3S1, APEH, APEX1, APLP2, APOA1, APOA4, APOB, APOBEC3C, APOC3, APOE, APOH, APP, ARCN1, AREG, ARF3, ARF4, ARFGAP1, ARFIP1, ARHGAP1, ARHGAP20, ARHGDIA, ARHGDIB, ARL3, ARPC1A, ARPC1B, ARPC2, ARPC3, ARPC4, ARPC5, ARPC5L, ARSA, ASL, ASNS, ASPH, ATF6B, ATG3, ATG7, ATIC, ATOX1, ATP1A1, ATP1B3, ATP5F1A, ATP5F1B, ATP5F1D, ATP5IF1, ATP5PD, ATP6AP1, ATP6AP2, ATP6V1A, ATP6V1B2, ATP6V1C1, ATP6V1E1, ATP6V1G1, ATRN, ATXN10, AXL, B2M, B3GAT3, B3GNT2, B3GNT9, B4GALT1, B4GALT4, B4GAT1, BAG2, BAG3, BAMBI, BANF1, BASP1, BAX, BCAM, BCAP31, BCAT1, BCAT2, BGN, BHMT, BHMT2, BID, BIN1, BLMH, BLVRA, BLVRB, BMP1, BMP2, BMP6, BMPER, BOLA2, BPGM, BPNT1, BRK1, BSG, BTD, BTF3L4, BZW1, BZW2, C10orf67, C11orf68, C1QBP, C1QTNF1, C1QTNF3, C1R, C1RL, C1S, C3, C4A, C5, C7, C8B, C9, CA12, CA2, CAB39, CACNA2D1, CACYBP, CALD1, CALM3, CALR, CALU, CAND1, CANT1, CANX, CAP1, CAP2, CAPG, CAPN1, CAPN2, CAPNS1, CAPRIN1, CAPZA1, CAPZA2, CAPZB, CARHSP1, CARM1, CARS1, CASK, CASP3, CAST, CAVIN1, CBR1, CBR3, CBX1, CBX3, CCDC124, CCDC80, CCL2, CCL20, CCL26, CCL7, CCN1, CCN2, CCT2, CCT3, CCT4, CCT5, CCT6A, CCT7, CCT8, CD109, CD14, CD248, CD2AP, CD44, CD59, CD99, CDC37, CDC42, CDCP1, CDH11, CDH13, CDH2, CDH5, CDH6, CDK5RAP3, CDKN2A, CDV3, CELA3A, CEMIP, CEP170, CFB, CFD, CFH, CFI, CFL1, CFL2, CHI3L1, CHIA, CHID1, CHMP2A, CHMP3, CHMP4B, CHMP5, CHP1, CHPF, CHST14, CHST6, CKAP4, CKAP5, CLEC11A, CLEC3B, CLIC1, CLIC4, CLIP1, CLIP2, CLN5, CLNS1A, CLSTN1, CLTA, CLTC, CLU, CMBL, CMPK1, CNBP, CNDP2, CNN1, CNN2, CNN3, CNOT12, CNOT3, CNPY2, CNPY3, CNRIP1, CNTN1, COL11A1, COL12A1, COL15A1, COL16A1, COL18A1, COL1A1, COL1A2, COL22A1, COL2A1, COL3A1, COL4A1, COL4A2, COL4A5, COL5A1, COL5A2, COL5A3, COL6A1, COL6A2, COL6A3, COL7A1, COLEC12, COLGALT1, COMP, COPA, COPB1, COPB2, COPE, COPG1, COPS2, COPS3, COPS4, COPS7A, COPS8, COPZ1, CORO1B, CORO1C, COTL1, COX5A, COX5B, COX6B1, CP, CPA4, CPE, CPN1, CPNE1, CPOX, CPPED1, CPQ, CPXM1, CPXM2, CREG1, CRELD2, CRIM1, CRIP2, CRK, CRKL, CRLF1, CRTAP, CRYZ, CS, CSDE1, CSE1L, CSF1, CSF3, CSPG4, CSRP1, CST1, CST3, CSTB, CTBS, CTHRC1, CTNNA1, CTNNB1, CTNND1, CTPS1, CTSA, CTSB, CTSC, CTSD, CTSF, CTSL, CTSS, CTSZ, CTTN, CUTA, CXCL1, CXCL12, CXCL2, CXCL3, CXCL5, CXCL6, CXCL8, CYCS, CYGB, CYRIB, CZIB, DAG1, DARS1, DAZAP1, DBI, DBN1, DBNL, DCBLD2, DCD, DCN, DCPH1, DCTD, DCTN1, DCTN2, DCTN3, DCUN1D1, DDAH1, DDAH2, DDB1, DDT, DDX1, DDX17, DDX39B, DDX3X, DDX6, DECR1, DENR, DIABLO, DIAPH2, DKK1, DKK3, DLAT, DLD, DLG1, DLST, DNAJB1, DNAJB11, DNAJC3, DNAJC8, DNASE2, DNPEP, DNPH1, DPP3, DPP7, DPP9, DPT, DPYS, DPYSL2, DPYSL3, DSC1, DSG1, DSP, DSTN, DTD1, DUSP3, DUT, DYNC1H1, DYNC1I2, DYNC1LI2, DYNLL1, DYNLL2, DYNLRB1, DYNLT1, ECE1, ECH1, ECHS1, ECI1, ECM1, EDA2R, EDF1, EDIL3, EDN1, EEA1, EEF1A1, EEF1B2, EEF1D, EEF1G, EEF2, EFEMP1, EFEMP2, EFHD2, EFNB1, EGFR, EHD1, EHD2, EIF1, EIF1AX, EIF2A, EIF2B1, EIF2S1, EIF2S3, EIF3A, EIF3CL, EIF3D, EIF3E, EIF3G, EIF3H, EIF3I, EIF3J, EIF3L, EIF3M, EIF4A1, EIF4A2, EIF4B, EIF4E, EIF4G1, EIF4G3, EIF4H, EIF5, EIF5A, EIF5B, EIF6, ELAVL1, ELOB, ELOC, EMD, EMILIN1, EMILIN2, EML2, ENAH, ENDOD1, ENG, ENO1, ENO2, ENO3, ENOPH1, EPB41L2, EPB41L3, EPDR1, EPN1, EPN2, EPRS1, EPS15L1, ERAP1, ERAP2, ERO1A, ERP29, ERP44, ESD, ESM1, ESYT1, ETF1, ETFB, ETHE1, EVA1B, EWSR1, EXT1, EXT2, EXTL2, EZR, F10, F2, F5, FABP1, FABP5, FAH, FAHD1, FAHD2A, FAM114A1, FAM177A1, FAM20C, FAM3C, FAM50A, FAP, FARSB, FASN, FBLIM1, FBLN1, FBLN2, FBLN5, FBLN7, FBN1, FBN2, FDPS, FERMT2, FGB, FGF2, FGFRL1, FGG, FH, FHDC1, FHL2, FHL3, FIS1, FKBP10, FKBP15, FKBP1A, FKBP2, FKBP3, FKBP4, FKBP7, FKBP9, FLG, FLG2, FLNA, FLNB, FLNC, FLT4, FMOD, FN1, FSCN1, FST, FSTL1, FSTL3, FTH1, FTL, FUBP1, FUBP3, FUCA1, FUCA2, FUS, FUT8, FXN, FXR1, G3BP1, G3BP2, G6PD, GAA, GABARAP, GALNS, GALNT1, GALNT10, GALNT2, GALNT3, GALNT5, GANAB, GAPDH, GART, GASK1B, GBA1, GBE1, GBP1, GC, GCLM, GCSH, GDF15, GDI1, GDI2, GFPT1, GFPT2, GFUS, GGCT, GGH, GIT1, GLA, GLB1, GLG1, GLIPR2, GLO1, GLOD4, GLRX, GLRX3, GLRX5, GLUD1, GM2A, GMFB, GMPPB, GNAI2, GNAS, GNB1, GNB2, GNB4, GNG12, GNG7, GNPDA1, GNPDA2, GNPNAT1, GNPTG, GNS, GOLGA3, GOLM1, GORASP2, GOSR2, GOT1, GOT2, GPC1, GPC6, GPI, GPS1, GPX1, GPX3, GPX7, GRB2, GREM1, GRHPR, GRN, GRPEL1, GSN, GSPT1, GSR, GSS, GSTK1, GSTM3, GSTO1, GSTP1, GSTT1, GUK1, GYG1, H2AC20, H2AC6, H2BC18, H2BC21, H3-3A, H4C1, H6PD, HABP2, HADH, HAGH, HAPLN1, HARS1, HBA1, HBD, HDGF, HDLBP, HEBP1, HEBP2, HEXA, HEXB, HGF, HGFAC, HGS, HIBADH, HIBCH, HINT1, HINT2, HK1, HLA-A, HLA-B, HLA-C, HMCN1, HMGA1, HMGA2, HMGB1, HMGN1, HMGN2, HMGN3, HMOX1, HNRNPA1, HNRNPA2B1, HNRNPA3, HNRNPAB, HNRNPC, HNRNPD, HNRNPDL, HNRNPH1, HNRNPK, HNRNPL, HNRNPM, HNRNPR, HNRNPU, HPRT1, HPX, HRNR, HSP90AA1, HSP90AB1, HSP90B1, HSPA13, HSPA1B, HSPA1L, HSPA4, HSPA5, HSPA8, HSPA9, HSPB1, HSPB6, HSPBP1, HSPD1, HSPE1, HSPG2, HSPH1, HTRA1, HYOU1, HYPK, IAH1, IARS1, IARS2, ICAM1, ICAM5, ICOSLG, IDH1, IDH2, IDS, IFI30, IGF2, IGF2R, IGFALS, IGFBP1, IGFBP2, IGFBP3, IGFBP4, IGFBP5, IGFBP6, IGFBP7, IGFN1, IL11, IL1A, IL1B, IL1RAP, IL24, IL6, IL6ST, ILF2, ILF3, ILK, IMPA1, IMPDH2, INHBA, IPO5, IQGAP1, IRF3, IRGQ, ISG15, ISLR, ISOC1, ISOC2, IST1, ITCH, ITGA2, ITGA5, ITGAV, ITGB1, ITGBL1, ITIH1, ITIH2, ITIH3, ITIH4, ITM2B, ITSN1, JAG1, JCHAIN, JPT1, JUP, KARS1, KCTD12, KCTD8, KHDRBS1, KHSRP, KIAA0319L, KIF5B, KLC1, KLKB1, KNG1, KPNA2, KPNA4, KPNB1, KRT1, KRT10, KRT14, KRT16, KRT17, KRT18, KRT19, KRT2, KRT4, KRT5, KRT6A, KRT6B, KRT7, KRT77, KRT78, KRT81, KRT82, KRT85, KRT9, KTN1, KYAT3, KYNU, L3HYPDH, LAMA1, LAMA2, LAMA4, LAMA5, LAMB1, LAMB2, LAMC1, LAMC2, LAMP1, LAMTOR3, LANCL1, LAP3, LARP1, LARS1, LASP1, LCAT, LCN1, LCP1, LDHA, LDHB, LDLR, LGALS1, LGALS3, LGALS3BP, LGMN, LIF, LIMA1, LIN7C, LIPG, LMAN1, LMAN2, LMNA, LMNB1, LMNB2, LOC102724023, LONP1, LOX, LOXL1, LOXL2, LOXL3, LOXL4, LPP, LPXN, LRP1, LRPAP1, LRRC17, LRRC47, LRRC59, LRRFIP1, LRRN4, LTA4H, LTBP1, LTBP2, LTBP3, LTBP4, LTF, LUM, LUZP1, LXN, LY96, LYPLA2, LZTFL1, MACF1, MAN1A1, MAN1B1, MAN2A1, MAN2B1, MAN2B2, MANBA, MANF, MAP1A, MAP1B, MAP1LC3A, MAP1LC3B, MAP2K1, MAP4, MAP4K4, MAPK1, MAPK14, MAPK3, MAPRE1, MAPRE3, MARCKS, MARCKSL1, MAT2A, MAT2B, MATN3, MATR3, MCFD2, MCTS1, MDH1, MDH2, MDK, ME1, ME2, MED27, MEGF10, MESD, METAP2, METRNL, METTL26, MFAP2, MFAP5, MFGE8, MGAT1, MGAT2, MGAT5, MGP, MIF, MINPP1, MMP1, MMP10, MMP14, MMP19, MMP2, MMP3, MOB1B, MOB4, MPI, MPRIP, MPZL1, MRC2, MRPL12, MSN, MST1, MT1E, MT2A, MTAP, MTPN, MVB12A, MVP, MXRA5, MXRA7, MYDGF, MYG1, MYH10, MYH14, MYH9, MYL12B, MYL6, MYL9, MYOF, NAA10, NAA20, NAE1, NAGK, NAMPT, NANS, NAP1L1, NAP1L4, NAPA, NARS1, NASP, NAXE, NBL1, NCAM1, NCAPD2, NDRG1, NDUFAB1, NDUFS6, NDUFV2, NECAP2, NECTIN2, NEDD8, NEGR1, NENF, NEO1, NES, NEXN, NHERF1, NIBAN2, NID1, NID2, NIPSNAP3A, NIT1, NIT2, NLN, NME1, NME2, NNMT, NOMO2, NONO, NOTCH2, NOTCH3, NPC2, NPEPL1, NPEPPS, NPLOC4, NPM1, NPPB, NPR3, NQO1, NQO2, NRCAM, NRP1, NRP2, NSFL1C, NT5DC1, NT5E, NTM, NTN4, NUCB1, NUCB2, NUCLEOLIN, NUDC, NUDT2, NUDT21, NUDT3, NUDT5, NUDT9, NUTF2, OAF, OGDHL, OGN, OLA1, OLFML3, OMD, OS9, OSBP, OSCAR, OSTF1, OTUB1, OXCT1, OXSR1, P3H1, P4HA1, P4HA2, P4HB, PA2G4, PABPC1, PABPC4, PACS1, PACSIN2, PAFAH1B1, PAFAH1B2, PAFAH1B3, PAICS, PAIP1, PAK1, PAK2, PALLD, PALM2AKAP2, PAM, PAMR1, PAPPA, PARK7, PARVA, PAXX, PBDC1, PBXIP1, PCBP1, PCBP2, PCDH12, PCDHGA11, PCDHGA6, PCK2, PCMT1, PCNA, PCNP, PCOLCE, PCOLCE2, PCSK5, PCYOX1, PDAP1, PDCD1LG2, PDCD5, PDCD6, PDCD6IP, PDE6D, PDGFC, PDGFD, PDGFRL, PDIA3, PDIA4, PDIA6, PDLIM1, PDLIM2, PDLIM3, PDLIM4, PDLIM5, PDLIM7, PDXK, PDXP, PEA15, PEBP1, PEPD, PFAS, PFDN1, PFDN2, PFDN4, PFDN5, PFDN6, PFKP, PFN1, PFN2, PGAM1, PGD, PGK1, PGLS, PGLYRP2, PGM1, PGM2, PGM3, PGP, PGRMC1, PGRMC2, PHGDH, PHLDB1, PHPT1, PI16, PICALM, PIN1, PIN4, PITPNA, PITPNB, PITRM1, PKIA, PKM, PLA2G15, PLAA, PLAT, PLAU, PLAUR, PLBD2, PLCB3, PLEC, PLG, PLIN3, PLOD1, PLOD2, PLOD3, PLPBP, PLS3, PLTP, PLXDC2, PLXNB2, PMM2, PNP, PNPO, POFUT1, POFUT2, POFUT4, POGLUT3, POSTN, PPA1, PPA2, PPFIBP1, PPIA, PPIB, PPIC, PPIF, PPIH, PPIL1, PPM1A, PPM1F, PPME1, PPP1CA, PPP1CB, PPP1R12A, PPP1R7, PPP2CB, PPP2R1A, PPP2R2A, PPP2R5D, PPP3CA, PPP5C, PPT1, PRCP, PRDX1, PRDX2, PRDX3, PRDX4, PRDX5, PRDX6, PREP, PRKACA, PRKAR1A, PRKAR2A, PRKCSH, PRNP, PROCR, PROS1, PRPS2, PRSS1, PRSS23, PSAP, PSAT1, PSMA1, PSMA2, PSMA3, PSMA4, PSMA5, PSMA6, PSMA7, PSMB1, PSMB2, PSMB3, PSMB4, PSMB5, PSMB6, PSMB7, PSMC2, PSMC3, PSMD1, PSMD10, PSMD11, PSMD13, PSMD2, PSMD3, PSMD4, PSMD5, PSMD6, PSMD7, PSMD8, PSMD9, PSME1, PSME2, PSMF1, PTBP1, PTGDS, PTGES3, PTGFRN, PTGR1, PTK2, PTK7, PTMA, PTMS, PTP4A2, PTPA, PTPN1, PTPN11, PTPN23, PTPRG, PTPRJ, PTPRK, PTPRM, PTPRS, PTX3, PUF60, PURA, PURB, PVR, PXDN, PXN, PYCARD, PYGB, PYGL, PZP, QDPR, QPCT, QSOX1, QSOX2, RAB10, RAB11B, RAB14, RAB1A, RAB1B, RAB23, RAB2A, RAB35, RAB5C, RAB6A, RAB7A, RABGGTA, RABGGTB, RAC1, RAC2, RACK1, RAD23A, RAD23B, RAI14, RALA, RAN, RANBP1, RANGAP1, RAP1B, RAP1GDS1, RARRES1, RARRES2, RARS1, RASA1, RBBP7, RBBP9, RBM3, RBM6, RBM8A, RBMX, RBP1, RBP4, RCN1, RCN2, RCN3, RDX, REEP5, REPS1, REXO2, RFTN1, RGMB, RGN, RGS10, RHOA, RIDA, RIPK2, RNASE4, RNASET2, RNF114, RNH1, RNPEP, RO60, ROBO1, ROBO4, RPL10, RPL10A, RPL11, RPL12, RPL13, RPL14, RPL15, RPL17, RPL18, RPL18A, RPL19, RPL21, RPL22, RPL23, RPL23A, RPL24, RPL26, RPL27, RPL27A, RPL28, RPL29, RPL3, RPL30, RPL31, RPL35A, RPL38, RPL4, RPL5, RPL6, RPL7, RPL7A, RPL8, RPL9, RPLP0, RPLP1, RPLP2, RPN1, RPS10, RPS11, RPS12, RPS13, RPS14, RPS15, RPS15A, RPS16, RPS17, RPS18, RPS19, RPS2, RPS20, RPS21, RPS23, RPS24, RPS25, RPS26, RPS27A, RPS27L, RPS28, RPS3, RPS3A, RPS4X, RPS5, RPS6, RPS7, RPS8, RPS9, RPSA, RRBP1, RRM2B, RSU1, RTCB, RTN4, RTRAF, RUVBL1, RUVBL2, S100A10, S100A11, S100A13, S100A16, S100A6, SAFB, SARNP, SBDS, SBSN, SCARF2, SCFD1, SCP2, SCPEP1, SCRN1, SCYL2, SDC1, SDC2, SDC4, SDCBP, SDF2, SDF2L1, SDF4, SDHA, SDSL, SEC13, SEC14L2, SEC22B, SEC23A, SEC23B, SEC23IP, SEC24C, SEC24D, SEC31A, SELENOM, SEMA3C, SEMA4B, SEMA7A, SEPTIN11, SEPTIN2, SEPTIN7, SEPTIN8, SEPTIN9, SERBP1, SERPINA3, SERPINA7, SERPINA9, SERPINB1, SERPINB2, SERPINB6, SERPINB8, SERPINB9, SERPINC1, SERPIND1, SERPINE1, SERPINE2, SERPINF1, SERPINF2, SERPING1, SERPINH1, SERPINI1, SET, SEZ6L2, SF1, SF3B2, SFPQ, SFRP1, SGTA, SH3BGRL, SH3BGRL3, SH3GL1, SH3GLB1, SH3KBP1, SH3PXD2A, SH3PXD2B, SHBG, SHC1, SHISA5, SHMT2, SIAE, SIL1, SIRPA, SKIC8, SKP1, SLC12A9, SLC16A1, SLC25A3, SLC39A10, SLC3A2, SLIT2, SLIT3, SLK, SMOC1, SMPD1, SMS, SND1, SNRPB, SNRPD1, SNRPF, SNX1, SNX12, SNX18, SNX2, SNX3, SNX6, SOD1, SOD2, SOD3, SORBS3, SORD, SPAG9, SPARC, SPART, SPOCK1, SPON1, SPON2, SPP2, SPR, SPTAN1, SPTBN1, SRA1, SRGN, SRI, SRM, SRP9, SRPX, SRPX2, SRSF2, SRXN1, SSB, SSBP1, SSC5D, ST13, ST3GAL1, STAM, STAMBP, STAT1, STAT3, STC1, STC2, STIP1, STK24, STMN1, STRAP, STX12, STX4, STX6, STX7, STXBP1, STXBP2, SUCLG2, SUGT1, SUMF1, SUMF2, SUMO1, SUMO2, SUMO4, SVEP1, SWAP70, SYNCRIP, TAF15, TAGLN, TAGLN2, TAGLN3, TALDO1, TARS1, TATDN1, TAX1BP3, TBCA, TBCB, TCP1, TES, TF, TFG, TFPI, TFPI2, TFRC, TGFB1, TGFB2, TGFBI, TGFBR3, TGM2, TGM3, TGOLN2, THBS1, THBS2, THBS3, THBS4, THOP1, THY1, TIGAR, TIMP1, TIMP2, TIMP3, TINAGL1, TIPRL, TJP1, TKFC, TKT, TLN1, TMEM132A, TMOD3, TMSB10, TMSB4X, TNC, TNFAIP3, TNFAIP6, TNFRSF10B, TNFRSF11B, TNFRSF12A, TNPO1, TNPO2, TNS2, TOLLIP, TOR1AIP1, TOR1B, TP53I3, TPBG, TPD52L2, TPI1, TPM1, TPM2, TPM3, TPM4, TPP1, TPP2, TPST1, TPT1, TRAP1, TRAPPC3, TRIM28, TRIOBP, TRIP10, TRMT112, TRNT1, TSG101, TSKU, TSN, TSNAX, TTR, TUBA1A, TUBA1B, TUBA1C, TUBB, TUBB2A, TUBB3, TUBB4A, TUBB4B, TUBB6, TUFM, TWF1, TWF2, TWSG1, TXN, TXN2, TXNDC12, TXNDC17, TXNDC5, TXNL1, TXNRD1, TYMP, UAP1, UBA1, UBA5, UBAP2L, UBE2D1, UBE2D2, UBE2D3, UBE2H, UBE2I, UBE2K, UBE2L3, UBE2M, UBE2N, UBE2V1, UBE2V2, UBE2Z, UBFD1, UBLCP1, UBQLN1, UBQLN2, UBR4, UCHL1, UCHL3, UFC1, UFD1, UFM1, UGDH, UGGT1, UGP2, ULBP2, URM1, UROD, USO1, USP10, USP14, USP5, UTRN, UXS1, VAPA, VAPB, VARS1, VASN, VASP, VAT1, VAT1L, VBP1, VCAM1, VCAN, VCL, VCP, VDAC1, VEGFA, VEGFC, VIM, VNN1, VPS25, VPS26A, VPS28, VPS29, VPS35, VPS45, VTA1, VTN, VWA1, VWF, WARS1, WASHC2C, WBP2, WDR1, WDR13, WHAMM, WNT5B, XPNPEP1, XRCC5, XRCC6, XYLT2, YARS1, YBX1, YKT6, YWHAB, YWHAE, YWHAG, YWHAH, YWHAQ, YWHAZ, ZFYVE26, ZNRD2, ZPR1, ZYX
